Gene lists read by software from the paper's tables and supplementary files (Rummagene). Names were converted to human gene symbols, whatever the organism studied; row order is not kept.

Genes (18): ADA, CDA, DCTD, DGUOK, DPYD, DUT, GMPS, HPRT1, ITPA, NR2E3, NUDT15, PNP, PPAT, SAMHD1, SCGB1A1, TK1, TPMT, UMPS
Column: cancers-10-00240.nxml--Properties
Caption: metabolites (activation) before they can hit their molecular target (pharmacodynamic activity) (Figure 2 and **Table 1**)  Overview on pharmacokinetic and pharmacodynamic factors for nucleobase/nucleoside analogues, resistance mechanisms, and strategies of re-sensitisationGeneADACDANT5C1–3TK1DCTDDCKDGUOKDYPDDNMT1, DNMT3A, DNMT3B, DNMT3LDUTGMPSSLC28A1–3SLC29A1–4HPRT1IMPDH1ITPANUDT15NME1/2PPATPNPRRM1, RRM2, RRM2BSAMHD1TPMTTYMPTYMSCMPK1UMPSUPP1

Paper: PMC6071274
